Paper: PMC8708910
Gene lists read by software from the paper's tables and supplementary files (Rummagene). Names were converted to human gene symbols, whatever the organism studied; row order is not kept.

Column: microorganisms-09-02561.nxml--Protein_Symbol
Caption: proteins were significantly increased in AGS-EBV cells treated with andrographolide relative to other treatments (**Table 3**)  List of apoptosis-associated proteins up-regulated in andrographolide-treated cellsTRIOCCR7GNB1RRN3TAF9WNT7ABIRC3CHEK1DNASE2FZD3GRID2HRKHPNPHLDA2P4HBSEMA5ABCL2L1BCL2L11MAPK7MAP4K4LTBITGA5KPNB1PEG3PDE3AENDOGPUMA
Genes (27): BCL2L11 PHLDA2 BBC3 BCL2L1 GRID2 MAP4K4 P4HB HRK HPN RRN3 PDE3A LTB FZD3 CCR7 TRIO ITGA5 BIRC3 MAPK7 TAF9 PEG3 ENDOG KPNB1 SEMA5A DNASE2 WNT7A CHEK1 GNB1
